Paper: PMC7264129
Gene lists read by software from the paper's tables and supplementary files (Rummagene). Names were converted to human gene symbols, whatever the organism studied; row order is not kept.

Column: 41598_2020_63757_MOESM3_ESM.xlsx-Additional_file_3A-Gene_Symbol
Caption: Dataset 3
Genes (22): CARD6 CMPK2 ELOVL6 EPSTI1 FBXO8 FUT8 GAB1 GK3 H2AC18 H2BC11 IFI44 IRX3 ISG15 LYST MS4A4A OASL PPP6R3 RNF144B RTP4 SIGLEC1 SIPA1L2 SOD2

Column: 41598_2020_63757_MOESM3_ESM.xlsx-Additional_file_3B-Gene_Symbol
Caption: Dataset 3
Genes (24): ADGRG3 AGPAT5 BTNL8 CAMTA1 CHI3L1 CUBN CUX1 EIF4ENIF1 ETFBKMT EXOC6B FYB1 IKZF1 KLHL14 MAML2 MIA2 PPP4R2 RERE SCAMP5 SESN3 SMU1 ST6GALNAC1 TMEM131L TMEM45B TNRC6B

Column: 41598_2020_63757_MOESM3_ESM.xlsx-Additional_file_3C-Gene_Symbol
Caption: Dataset 3
Genes (10): IFI27 IFI44L IFIT1 IFIT2 IFIT3 KCNJ2 MME RSAD2 TNFRSF10C XAF1

Column: 41598_2020_Article_63757.nxml--Gene
Caption: identified by microarray analysis were confirmed by quantitative polymerase chain reaction analysis (qPCR) (Table **4**)  Quantitative baseline expression of 20 genes differentially expressed in persistent arthritis [i.e. rheumatoid arthritis (RA) and undifferentiated arthritis (UA)] relative to healthy control groupT0CAMTA1CARD6CLEC4DCUX1CXCL5EPHB2IFI27IFI44LIFIT1IRF5KDM6AKIAA0922MS4A4APDZK1IP1PROS1SEMA4DSETD5SIGLEC1ST6GALNAC1ZNF91
Genes (20): CAMTA1 CARD6 CLEC4D CUX1 CXCL5 EPHB2 IFI27 IFI44L IFIT1 IRF5 KDM6A MS4A4A PDZK1IP1 PROS1 SEMA4D SETD5 SIGLEC1 ST6GALNAC1 TMEM131L ZNF91

Column: 41598_2020_63757_MOESM4_ESM.xlsx-Additional_file_4-Gene_symbol
Caption: Dataset 4
Genes (19): CAMTA1 CARD6 CUX1 CXCL5 EPHB2 IFI27 IFI44L IFIT1 IRF5 KDM6A MS4A4A PDZK1IP1 PROS1 SEMA4D SETD5 SIGLEC1 ST6GALNAC1 TMEM131L ZNF91

Column: 41598_2020_63757_MOESM2_ESM.xlsx-All_617_transcripts_2_FD-Gene_Symbol
Caption: Dataset 2
Genes (411): AAR2 ABCC3 ABLIM3 ACSL1 ADAMTS5 ADGRG3 ADM AGPAT5 AHSP ANK1 ANKRD22 AP3M2 APOBEC3B AQP9 AREG ARF1 ARG2 ARHGAP27 ARHGEF3 ARID1A ATF3 AZIN1 B3GNT7 BAG4 BCAT1 BCL2 BCL2L11 BTG1 BTG2 C1QB C1QC C3AR1 C5orf24 C6orf62 CA6 CALD1 CALU CAMTA1 CARD6 CCDC186 CCDC90B CCNL1 CCR1 CCR2 CD36 CD69 CD83 CDC42BPA CEP19 CHD2 CHI3L1 CLCN4 CLEC4D CLMB CMPK2 CMTM2 CMTM5 CNNM2 CR1 CREB5 CREBRF CRLF1 CSRNP1 CTNND1 CTTN CUBN CUX1 CXCL1 CXCL2 CXCL5 CXCL8 CXCR4 CYCS DAP DDIT4 DEFA4 DHRS9 DNAJB9 DSC1 DSC2 DUSP1 DUSP2 DUSP4 DUSP6 DYSF E2F2 EBF1 EFCAB13 EGF EGR1 EGR2 EGR3 EHD4 EIF1 EIF3M EIF4ENIF1 EIF4G3 ELANE ELL2 ELOVL6 ENC1 ENTPD1 EPB42 EPC1 EPHB2 EPM2AIP1 EPSTI1 EREG ETFBKMT ETNK1 ETV3 EXOC6B FAM114A1 FAM20A FAM20C FBN2 FBRSL1 FBXO8 FBXW7 FCGBP FCGR3B FFAR2 FH FKBP9 FLT3 FOS FOSB FPR1 FPR2 FUBP1 FUT8 FYB1 G0S2 GAB1 GGTA1 GK GK3 GLUL GMPR GNG2 GPBP1L1 GRIP1 GSPT1 GUCY1A1 GYPA GYPB H2AC18 H2BC11 HBD HBEGF HBM HERC1 HGD HGF HLA-DPA1 HLA-DQB1 HNRNPD HNRNPU HOXA5 HP HSPA6 ID1 IER5L IFI27 IFI44 IFI44L IFIT1 IFIT2 IFIT3 IGF1R IGF2BP3 IGFBP2 IKZF1 IL1B IL6ST ILKAP ING3 IRF5 IRX3 ISG15 ISG20L2 ITGA2B ITGB3 ITPRIP JOSD1 JUN JUNB JUND KCNJ15 KCNJ2 KDM6A KIR2DL5A KIR2DS1 KIR2DS2 KIR3DS1 KLF3 KLF9 KLHL14 KLHL15 KRAS KRT1 KRT72 LIAT1 LRRN3 LYST MAFB MAFF MAML2 MAML3 MAP9 MAPK1IP1L MAPRE2 MAST4 MBNL2 MCEMP1 MED18 MED26 MEX3C MFAP3L MIA2 MME MMP28 MMP8 MMP9 MORF4L2 MS4A4A MTHFR MXD1 MYL9 MYLIP MYOF NAMPT NAP1L5 NFE2 NFIL3 NLRC4 NME8 NPL NR4A1 NR4A2 NR4A3 NRG1 NSUN3 NSUN6 OASL OR2W3 OSCAR OSM P2RY13 PABPC1 PANX1 PCNP PCSK6 PDE4D PDGFC PDGFD PDGFRA PDK4 PDZD8 PDZK1IP1 PER1 PEX1 PF4V1 PFKFB3 PHACTR1 PHLDA2 PID1 PLA2G4A PLAAT1 PLD1 PLK2 PLOD2 PLXDC1 PMAIP1 PPP1R16B PPP1R3B PPP4R2 PPP6R3 PRDM2 PROK2 PROS1 PTGDS PTGS1 PTGS2 PTP4A1 PTPRE PTPRO PTX3 QKI RAB13 RALGAPA2 RBM8A RBPMS2 RBSN RC3H2 RERE RGCC RGS1 RHOB RHOBTB1 RHOBTB3 RIGI RNF103 RNF144B RNMT RPL37A RPS24 RRM2 RRP12 RSAD2 RTP4 RUNX2 SAMD9L SAMSN1 SCAMP5 SEC61B SECTM1 SELENBP1 SEMA4D SERPING1 SESN3 SH2D1B SIGLEC1 SIK1 SIPA1L2 SLC11A1 SLC22A16 SLC25A37 SLC2A3 SLC39A10 SLC4A1 SLITRK4 SLPI SMAD1 SMU1 SNCA SNRPB2 SOCS3 SOD2 SORT1 SPTBN1 SPX SREK1 SRSF3 SRSF4 SSBP1 ST6GALNAC1 STAT3 STK17B STON2 STX3 SUMO1 SYNRG SYTL4 TAGAP TCN1 TENT2 TENT5C TFPI TGIF1 TGM2 THBD THBS1 TLR8 TMEM107 TMEM121B TMEM131L TMEM45B TMEM87A TMTC1 TNFAIP3 TNFAIP6 TNFRSF10C TNFRSF21 TNRC6B TNS1 TOP1 TRAPPC13 TREML1 TRIB1 TRIM58 TRMT10B TRPS1 TSC22D2 TTC7B TYMP UBE2B UBE2D3 UBE2J1 UTS2 VEGFA VIL1 VIM VMP1 VWF XAF1 XK YME1L1 YPEL5 YRDC ZBTB10 ZBTB11 ZBTB16 ZBTB24 ZFP36 ZNF331 ZNF385D ZNF503 ZNF644 ZNF91 ZXDC

Column: 41598_2020_63757_MOESM2_ESM.xlsx-Additional_file_2A-Gene_Symbol
Caption: Dataset 2
Genes (133): ABCC10 ABCC11 ABCC12 ABCC3 ABCC4 ABCC5 ABCC6 ABCC9 ARHGAP27 CALD1 CARD6 CCR1 CCR2 CD36 CDC42BPA CFTR CLCN4 CLEC4D CMPK2 CMTM5 CR1 CREB5 CTNND1 CTTN CXCL5 DHRS9 DSC2 DUSP6 DYSF E2F2 EGF ELANE ELOVL6 ENTPD1 EPHB2 EPSTI1 FAM114A1 FAM20A FAM20C FBN2 FBXO8 FKBP9 FPR1 FPR2 FUT8 GAB1 GK GK3 GLUL GMPR GUCY1A1 GYPA GYPB H2AC18 H2BC11 HGF HSPA6 IER5L IFI44 IFIT2 IGFBP2 IRF5 IRX3 ISG15 ITGA2B ITGB3 KRT1 LYST MAFB MAML3 MFAP3L MS4A4A MXD1 MYL9 MYOF NFE2 NLRC4 NRG1 OASL OR2W3 OSCAR P2RY13 PANX1 PCSK6 PDGFC PDK4 PDZK1IP1 PF4V1 PLA2G4A PLAAT1 PLD1 PLOD2 PPP6R3 PROK2 PROS1 PTGS1 PTPRO RAB13 RHOBTB1 RNF144B RSAD2 RTP4 SECTM1 SERPING1 SIGLEC1 SIPA1L2 SLC11A1 SLC22A16 SLC25A37 SLITRK4 SLPI SMAD1 SNCA SOD2 SORT1 STX3 SYTL4 TFPI TGM2 THBD THBS1 TLR8 TMEM121B TMTC1 TNS1 TREML1 TRIM58 TRPS1 TTC7B TYMP VIL1 VWF XK

Column: 41598_2020_63757_MOESM2_ESM.xlsx-Additional_file_2B-Gene_Symbol
Caption: Dataset 2
Genes (36): ADGRG3 AGPAT5 ARHGEF3 ARID1A BCL2 CAMTA1 CCDC90B CEP19 CHI3L1 CLMB CUBN CUX1 EIF4ENIF1 ETFBKMT EXOC6B FYB1 IGF1R IKZF1 KDM6A KLHL14 MAML2 MAST4 MIA2 PPP4R2 RALGAPA2 RERE SCAMP5 SEMA4D SESN3 SMU1 ST6GALNAC1 TMEM131L TMEM45B TNRC6B TRMT10B ZNF91

Column: 41598_2020_63757_MOESM2_ESM.xlsx-Additional_file_2C-Gene_Symbol
Caption: Dataset 2
Genes (15): FFAR2 IFI27 IFI44L IFIT1 IFIT2 IFIT3 KCNJ15 KCNJ2 MME NPL PPP1R3B RIGI RSAD2 TNFRSF10C XAF1

Column: 41598_2020_63757_MOESM2_ESM.xlsx-Additional_file_2D-Gene_Symbol
Caption: Dataset 2
Genes (7): CHD2 EBF1 EIF3M FCGBP LRRN3 MAP9 PLXDC1

Column: 41598_2020_63757_MOESM2_ESM.xlsx-Additional_file_2E-Gene_Symbol
Caption: Dataset 2
Genes (25): ADAMTS5 CALD1 CCDC186 CXCL5 EFCAB13 FH FLT3 FNDC3A GGTA1 GPBP1L1 HGD HLA-DPA1 IGF2BP3 KIR2DS1 KIR2DS2 KIR3DS1 MTHFR NME8 PDGFD PHLDA2 PID1 SH2D1B STON2 THBS1 ZNF385D

Column: 41598_2020_63757_MOESM2_ESM.xlsx-Additional_file_2F-Gene_Symbol
Caption: Dataset 2
Genes (123): AGPAT5 AHSP ANK1 ANKRD22 APOBEC3B ARG2 ARHGEF3 BCAT1 C1QB CARD6 CCR1 CCR2 CDC42BPA CEP19 CHI3L1 CLCN4 CLMB CREB5 CTNND1 CUBN DEFA4 DHRS9 DUSP6 DYSF E2F2 EGF ELANE ELOVL6 EPB42 EPM2AIP1 EXOC6B FAM114A1 FAM20A FAM20C FBN2 FBXO8 FCGR3B FKBP9 FPR2 FUT8 FYB1 GAB1 GUCY1A1 GYPA GYPB H2BC11 HBD HBM HGF HP HSPA6 IFIT1 IFIT2 IFIT3 IGFBP2 IKZF1 ITGA2B ITGB3 KCNJ15 KCNJ2 KDM6A KLHL14 KRT1 LYST MAML2 MCEMP1 MED18 MFAP3L MMP8 MYL9 MYOF NFE2 NLRC4 NPL NRG1 OASL OR2W3 OSCAR P2RY13 PANX1 PDGFC PDGFRA PDK4 PLA2G4A PLAAT1 PLOD2 PPP1R3B PPP4R2 PPP6R3 PROS1 PTPRO RERE RIGI RRM2 RTP4 SAMD9L SCAMP5 SELENBP1 SLC11A1 SLC25A37 SLC39A10 SLC4A1 SLITRK4 SMU1 SNCA SOD2 SORT1 SPX ST6GALNAC1 SYTL4 TCN1 TGM2 TLR8 TMEM121B TMEM45B TNFAIP6 TNFRSF10C TNS1 TRMT10B VMP1 VWF XAF1 ZNF91

Column: 41598_2020_63757_MOESM2_ESM.xlsx-Additional_file_2I-Gene_Symbol
Caption: Dataset 2
Genes (6): CUX1 ID1 KRT72 MAFF PHLDA2 YME1L1
